Source: Rummagene, which extracts columns of genes from supplementary tables. Genes are given as human symbols even where the study used another organism, and not in the table's order.

Genes (65): SLC32A1, NKRF, ZNF430, TTPAL, DOP1B, LDOC1, PVR, AR, TSPYL2, CRNKL1, ZSCAN18, TBC1D25, MAP3K10, TCF20, NLGN4Y, ZNF540, RPS6KA6, NPTXR, TCEA2, KCNJ6, ZNF714, VPREB3, MBOAT7, MFSD12, DKC1, ZNF154, HDX, THOC5, MOCS3, CBLN4, ADCYAP1, UBE2L3, ZNF28, TFE3, PAK3, SLC35E1, OCEL1, MAGEH1, RASL10A, RPS6KA3, QTGAL, SMARCA1, RANGAP1, SLITRK4, PLK5, TSC22D3, SPTBN4, SLC16A2, ZNF66, SIN3B, EPS8L1, PSPN, ASB16, PCBP3, ZSCAN1, NF1, ZNF667, TLE6, ZNF554, CLUL1, ZNF681, HAS1, STEEP1, MAPK1, ZNF304
Column: elife-70779-fig8-data2.xlsx-Raw_enrichment_results-Unnamed_2308
Caption: of the adjusted p-value of each term. See also Figure 8—source data 1 and **Figure 8—source data 2**  Enrichment results of the genes in the consensus module (colored ‘turquoise’)

Genes (64): CLUL1, ZNF493, ZC3H7B, TLE5, SEPTIN6, ADCYAP1, LPIN2, AURKA, NIPSNAP1, CBX6, PACSIN2, TMUB2, TTC9B, IGSF5, WDR13, BEX5, COL6A1, ZFP28, OPRL1, REXO1, TOMM40, AFF2, USP51, PJA1, OCEL1, NKRF, PPM1F, SLC2A11, SERINC3, FGD1, CHAF1B, ACSL4, OCRL, MED26, AP1B1, CNKSR2, LILRB5, PIP5K1C, NEXMIF, CHM, ZNF329, LRRC37B, MPP1, SLC25A41, ZNF726, YPEL1, KCNG1, HDX, PPP1R12C, ZNF556, ABHD8, ZNF671, ZNF749, PPP1R16B, CCDC120, IDS, LTBP4, ZNF430, CFAP61, ZNF714, ZNF468, ZSCAN18, TRPC5, ZNF615
Column: elife-70779-fig8-data2.xlsx-Raw_enrichment_results-Unnamed_2309
Caption: of the adjusted p-value of each term. See also Figure 8—source data 1 and **Figure 8—source data 2**  Enrichment results of the genes in the consensus module (colored ‘turquoise’)

Genes (65): MAGED2, LOC102724200, PPP2R1A, SACK1D, ATXN7L3, ZNF470, VN1R1, ADCYAP1, RHOT1, LPIN2, NUMBL, SIPA1L3, SYT5, INSM1, APOOL, RSPH14, TMEM38A, PCSK1N, ZDHHC15, TRPC5, KLF16, CSTF1, UPF3B, KLHL13, TTLL1, SIM2, ABHD8, ZNF57, MATK, FTCD, CRB3, ADORA2A, CLPTM1, SLC37A1, VSTM2B, DLGAP1, BRCC3, KLHL34, GNA11, ZNF714, PKIG, SEPTIN6, TMSB15A, ZNF587B, DIAPH2, NLRP2, ZNF329, MAPK1, IDS, DLG3, SPIN2B, ZNF208, UTP14A, PLD3, ATP9A, NEFH, DDA1, ZNF493, ZNF544, NF2, TMEM185A, WDR45, CBX7, ZNF845, CSDC2
Column: elife-70779-fig8-data2.xlsx-Raw_enrichment_results-Unnamed_2310
Caption: of the adjusted p-value of each term. See also Figure 8—source data 1 and **Figure 8—source data 2**  Enrichment results of the genes in the consensus module (colored ‘turquoise’)

Genes (63): LOC102724594, THOC5, KCNK15, ZNF814, PCDH19, PCNT, PPM1F, MAGIX, C19orf12, ZNF772, HIPK4, PPP6R1, AKAIN1, TOP1, FAM209B, WDR44, ERVK3-1, ZNF711, PKNOX1, ZNF493, TUBB4A, GTPBP3, ZNF544, ZXDB, DESI1, ZNF610, TMLHE, ZNF208, NAPB, ZNF77, SLC35A2, TRO, ZMYM3, HTR2C, MYADM, DDA1, EGLN2, SYNGR1, SIN3B, ZFR2, TMEM185A, HSFX1, GEMIN7, MAGEE1, ARHGAP36, LPIN2, GP6, CSNK1G2, TTLL12, DPF1, RHBDL3, CELF5, HLCS, RUNDC3A, ARMCX5, SMIM17, ZNF91, UPB1, MBTPS2, CABP7, GNAZ, TSHZ2, RNF113A
Column: elife-70779-fig8-data2.xlsx-Raw_enrichment_results-Unnamed_2311
Caption: of the adjusted p-value of each term. See also Figure 8—source data 1 and **Figure 8—source data 2**  Enrichment results of the genes in the consensus module (colored ‘turquoise’)

Genes (64): ZNF675, UNC13A, DOK5, ZNF584, KLHL13, OCEL1, IL17RA, ZNF835, TNFSF9, ZSCAN1, SPINT2, DYRK1A, RAE1, BCR, ERVK3-1, CCNE1, ZCCHC12, ACOT9, ZNF681, HSFX1, NRIP1, ARHGEF9, ATRX, CCDC157, SPRY3, PTPRT, CSTF2, NIPSNAP1, RHOXF1, SYP, EPB41L3, CD99L2, ZNF549, NONO, PRKCG, PPP1R37, RDH13, NAP1L3, GTPBP3, BTBD2, ATCAY, TMEM255A, MAGEH1, ZNF280B, MEI1, ZNF91, CYP2A6, RIMS4, SYNDIG1, BRSK1, C17orf75, GPRASP1, FAM171A2, TLE6, FZR1, DLGAP1, PIM2, ZNF528, MPPED1, GRK3, SPTBN4, U2AF1, MGAT3, STK26
Column: elife-70779-fig8-data2.xlsx-Raw_enrichment_results-Unnamed_2312
Caption: of the adjusted p-value of each term. See also Figure 8—source data 1 and **Figure 8—source data 2**  Enrichment results of the genes in the consensus module (colored ‘turquoise’)

Genes (64): CABP7, CBLN4, EPS8L1, CD99L2, C1GALT1C1, PGRMC1, MFSD12, ZNF468, KCND1, EIF2S3, CACNA1F, YWHAB, ZFY, MEIOC, APMAP, MCOLN1, WDR44, UNC13A, VSTM2B, TSHZ3, TMEM200C, ASPHD2, FAM133A, ZSCAN18, PSMD11, B9D2, TMEM121B, RNF215, BABAM1, ZNF681, SREBF2, TLE5, RRP1B, HS6ST2, SRSF6, ZNF416, LTBP4, CATSPERG, KCNJ6, AMER1, MAP1S, RAB22A, RSPH14, NMRK2, AP3D1, SULT4A1, AKAIN1, USP51, PGK1, ZNF132, CITED1, DRICH1, TMEM255A, ZNF675, NKPD1, PRRG3, MIEF1, PEG3, TIMM8A, ZSCAN22, GPRASP2, CACNG7, USP25, IL11
Column: elife-70779-fig8-data2.xlsx-Raw_enrichment_results-Unnamed_2313
Caption: of the adjusted p-value of each term. See also Figure 8—source data 1 and **Figure 8—source data 2**  Enrichment results of the genes in the consensus module (colored ‘turquoise’)

Genes (64): GLA, GNA11, PPP1R12C, L3MBTL1, PNPLA5, TNFRSF13C, MAP1S, LANCL3, CACNA1I, C1GALT1C1, C19orf12, NKRF, ENTPD6, GRIPAP1, GGN, ZNF726, HPS4, CAMSAP3, EPB41L3, CDK5R1, RPS6KA6, ARHGAP28, EEF2, ZCCHC12, ABHD8, UBE2S, NLGN4Y, BLOC1S3, VAPB, ADORA2A, PIP5K1C, JSRP1, NAP1L2, PRRG3, ATP1A3, GABRA3, ANKRD27, INSL3, ZNF329, GPRASP3, PPP1R3F, SPIN2B, ZIK1, GRIA3, ZNF681, ASB12, CCDC157, NUMBL, PEX26, CHODL, CACNG8, GNAZ, DBF4B, AURKA, ZNF584, ZNF749, ZNF324B, SEC14L4, ZNF845, DIAPH2, PDXK, B3GALT5, GPC3, TOMM34
Column: elife-70779-fig8-data2.xlsx-Raw_enrichment_results-Unnamed_2314
Caption: of the adjusted p-value of each term. See also Figure 8—source data 1 and **Figure 8—source data 2**  Enrichment results of the genes in the consensus module (colored ‘turquoise’)

Genes (63): USP27X, SEPTIN6, ARMCX1, PITPNB, EXOC3L2, BCR, PCDH19, SYT5, CHIC1, SEC14L6, EGLN2, ZBTB7A, ZNF574, PNMA3, ZNF132, GNAS, GRIA3, ADSL, ZC4H2, BEX1, NCAM2, MBOAT7, TUBA8, CCNE1, GATD3, ZNF544, TFE3, CLEC4G, VN1R1, ZNF331, ZBTB45, PTPRM, PGRMC1, SPRED3, TJP3, CSTF1, UPB1, XIAP, LINGO3, CELF5, PYGB, HPRT1, APOOL, ADAM11, PNPLA3, SMIM45, GABRQ, ZNF530, KCNS1, XK, KCNN1, ZNF726, ARHGEF9, RNF215, GTPBP3, ZNF628, TOX2, IGSF5, INSL3, TDRD12, VSTM2B, TMEM200C, ASIC2
Column: elife-70779-fig8-data2.xlsx-Raw_enrichment_results-Unnamed_2315
Caption: of the adjusted p-value of each term. See also Figure 8—source data 1 and **Figure 8—source data 2**  Enrichment results of the genes in the consensus module (colored ‘turquoise’)

Genes (63): CCDC120, TMPRSS9, MARK4, DEDD2, VPREB3, ZNF134, CYP2A6, NKRF, FAM209B, ZCCHC3, NSDHL, AIRE, LENG9, FZR1, CLCN5, SEPTIN3, ZC3H12B, ARHGAP28, TIMM8A, PIGT, TMEM132E, PNMA6A, ZNF772, RAB12, SGSM1, EDN3, UPF3B, OSBP2, PPP6R1, MYADM, TCEAL1, PRR36, AMER1, SLC25A17, PRDM15, RLIM, PABIR2, CREB3L3, TMEM191B, ARMCX3, ZNF711, TENM1, XBP1, SEC14L4, FAAP24, ERVK3-1, MAST3, GDAP1L1, MATK, CCDC106, GINS1, TSHZ3, RYR1, APP, KCNN1, DYNLT3, EFTUD2, ZNF324B, C19orf12, SAMM50, VSTM2B, UNC13A, XIAP
Column: elife-70779-fig8-data2.xlsx-Raw_enrichment_results-Unnamed_2316
Caption: of the adjusted p-value of each term. See also Figure 8—source data 1 and **Figure 8—source data 2**  Enrichment results of the genes in the consensus module (colored ‘turquoise’)

Genes (63): ZNF551, ZNF830, RAE1, TGFBR3L, DGCR6, ZSCAN22, ARMCX2, GRK3, PTPRM, C19orf12, TCF20, MTCL1, TFF3, KREMEN1, ANKRD24, SLC35E4, WDR45, ASB12, NLRP2, ANKRD27, NMT1, SYTL5, SEPTIN6, PNMA6F, TENM1, PIK3R2, LSM14B, CCNE1, ZFR2, ZNF526, GNG7, NEXMIF, SHISAL1, CYP2A7, INPP5J, ST13, RALBP1, PRKCG, WFDC2, SLC2A11, CAPN12, ADAMTS5, RTL8C, ZNF324, BRSK1, SMARCA1, NAP1L3, AR, CFAP410, MAST3, NANP, GLA, NUDT10, ZNF549, PNMA3, MAP1S, ERCC2, NRSN2, EPN1, MFSD12, TMEM255A, GPATCH1, FITM2
Column: elife-70779-fig8-data2.xlsx-Raw_enrichment_results-Unnamed_2317
Caption: of the adjusted p-value of each term. See also Figure 8—source data 1 and **Figure 8—source data 2**  Enrichment results of the genes in the consensus module (colored ‘turquoise’)

Genes (63): ZDHHC15, ATP2B3, B9D2, SNAPC2, ZSCAN5B, PJA1, RAB9B, PIP5K1C, MAGIX, PIK3R2, OSBP2, GSK3A, ACOT8, ZNF584, DGCR2, TSHZ3, INSL3, DCAF12L2, PMEPA1, SEZ6L, CABIN1, C1GALT1C1, GP6, UPF3B, ZNF154, ZBTB45, TSPAN7, LIG3, SMIM10L2B, NUDT11, ZNF416, HNRNPL, CCNE1, TDRD12, TRIB3, SHD, WDR88, TTPAL, SLC37A1, PNMA6A, MCTS2, ATCAY, ACBD4, VAPA, TRPM2, RRP7A, IL11, RAB12, EIF4ENIF1, CACNG7, DIAPH2, SS18L1, ZC4H2, UTP14A, HEMK2, RALBP1, L3MBTL2, RTL6, POLR1G, RASL10A, DIRAS1, RAB3A, ARMCX1
Column: elife-70779-fig8-data2.xlsx-Raw_enrichment_results-Unnamed_2318
Caption: of the adjusted p-value of each term. See also Figure 8—source data 1 and **Figure 8—source data 2**  Enrichment results of the genes in the consensus module (colored ‘turquoise’)

Genes (64): RDH13, TTLL1, MAGEE1, CCT8, RAB3A, RNF113A, SYP, CTXN1, PCDH19, ATP1A3, FSD1, CLTCL1, PNMA6F, ATP6AP2, RAD51D, ANKRD27, CIC, ADORA2A, FOSB, KCNN1, MTCL1, ZCCHC3, ZIK1, FBXO27, ASPHD2, VAPB, AP1B1, NUP50, ZNF582, PISD, ZNF671, GSPT2, SLC25A14, ARMCX3, SUMO3, SERINC3, UBE2S, AR, ZNF132, TJP3, SMIM10L2A, CSNK2A1, PDE4C, NALF2, THOP1, NMRK2, GPATCH1, HEXIM1, LRP3, PNCK, WDR4, INPP5J, XIAP, CACNG8, TSHZ3, ZSWIM3, VAPA, SMARCA1, TPX2, BEX5, HRH3, ZCCHC18, NAPG, RANGAP1
Column: elife-70779-fig8-data2.xlsx-Raw_enrichment_results-Unnamed_2319
Caption: of the adjusted p-value of each term. See also Figure 8—source data 1 and **Figure 8—source data 2**  Enrichment results of the genes in the consensus module (colored ‘turquoise’)

Genes (63): SLX9, LRFN1, CSTF2, WDR88, MPND, PWWP3B, CASK, RALBP1, MATK, EEF2, ANKRD27, OCRL, TDRD12, MBOAT7, PKNOX1, TMSB15A, ZNF530, PRR14L, PPP1R12C, UPB1, GNAL, ZNF628, EIF4ENIF1, ZNF554, GPI, PAFAH1B3, GNAS, SIRAL2, ARHGAP36, SRXN1, HPS4, MCAT, ZNF814, MAST3, SLC9A6, PDZD4, ZNF324B, CTSA, ZNF667, PJA1, DCAF12L2, MAGED4B, NIPSNAP1, CACNA1F, KCNK15, GRIK5, XKR7, GRIK1, SEPTIN5, DLG3, TMEM255A, NAPG, SSBP4, ZC3H7B, ATRX, PDE4C, NLE1, CABLES2, NRSN2, ZFP92, RTN2, ELAVL1, HEXIM2
Column: elife-70779-fig8-data2.xlsx-Raw_enrichment_results-Unnamed_2320
Caption: of the adjusted p-value of each term. See also Figure 8—source data 1 and **Figure 8—source data 2**  Enrichment results of the genes in the consensus module (colored ‘turquoise’)

Genes (64): SGSM1, ADARB1, PPP1R3F, NF2, PGK1, FMNL1, SYT5, ZNF556, C1GALT1C1, EPN1, ELL, GTSE1, ARMCX5, FAAP24, SSBP4, ZMYM3, AP2B1, ZNF551, PISD, PDCD2L, SLC9A7, NALF2, LILRB5, SLC25A14, ZFP28, ATP2B3, TTLL12, PRR19, LSM14B, L1CAM, CHMP1B, RRP1B, ZBTB7A, DEPDC5, RIMS4, TIMM8A, LDOC1, OPA3, UBXN6, TEF, ZFR2, TIAM1, RADX, SMARCA1, SCRT2, GID8, GNB1L, FAM156A, LRP3, PIK3R2, BEX5, MN1, ZSCAN1, ADAMTS10, TIMM50, TM9SF4, ZNF574, GNAL, VAPA, TRIB3, TDRD12, STK26, ZNF335, ZNF324
Column: elife-70779-fig8-data2.xlsx-Raw_enrichment_results-Unnamed_2321
Caption: of the adjusted p-value of each term. See also Figure 8—source data 1 and **Figure 8—source data 2**  Enrichment results of the genes in the consensus module (colored ‘turquoise’)

Genes (64): GPATCH1, HRH3, MAP3K14, DNASE1L1, CREB3L3, ZSCAN18, HUNK, LENG9, MPPED1, ATCAY, PPP6R1, SLC12A5, ZNF154, YWHAB, TMSB15A, CLCN5, ARMCX1, ZBTB45, XIAP, CHRNA4, OCRL, PDXK, MPPE1, GPI, GPC3, KIF3B, RPS6KA6, RAB3A, DEDD2, GPRASP2, NONO, ZSCAN5B, ELL, PCBP3, MAGEC3, SRXN1, CHMP1B, RTL10, QPCTL, CERK, TSPYL2, ZNF57, GRK3, ZNF317, ZNF470, NAPG, SELENOV, ZMYM3, PNCK, CDK16, PRR14L, FAAP24, RASL10B, FAM110A, CABP7, PITPNB, REX1BD, SEMA6B, TBC1D8B, TMEM145, YWHAH, ZNF181, CSDC2, ARHGAP36
Column: elife-70779-fig8-data2.xlsx-Raw_enrichment_results-Unnamed_2322
Caption: of the adjusted p-value of each term. See also Figure 8—source data 1 and **Figure 8—source data 2**  Enrichment results of the genes in the consensus module (colored ‘turquoise’)

Genes (63): SCRT2, STK26, DNMT3B, NLRP2, COL6A1, ZNF526, USP11, AFG3L2, PGBDF, ZNF30, DYRK1B, SULT4A1, ZNF559-ZNF177, ZNF329, DCAF12L2, ANKRD24, MEGF8, HDX, TLE6, CDH22, TBC1D22A, DESI1, PDCD2L, DMWD, TIPE1, CCDC157, PDZD4, NHSL2, MIS18A, IL11, REX1BD, TMSB15A, SMIM17, PRPS1, SLITRK4, PDE4C, XBP1, FGD1, SEZ6L, NUDT10, MPPE1, ARMCX5, TOMM34, ZNF671, GNAL, RSPO4, BEX1, GPATCH1, DEPDC5, CABLES2, ARVCF, GDI1, HPRT1, CRHR1, ZCCHC3, WDR88, GATD3, TMEM59L, KCNQ2, ZSCAN5A, RFPL2, SLC25A14, NMRK2
Column: elife-70779-fig8-data2.xlsx-Raw_enrichment_results-Unnamed_2323
Caption: of the adjusted p-value of each term. See also Figure 8—source data 1 and **Figure 8—source data 2**  Enrichment results of the genes in the consensus module (colored ‘turquoise’)

Genes (62): NRSN2, TP53RK, ARHGAP36, DNASE1L1, NECAB3, APOOL, UBE2S, EEF2, TCEAL1, CHMP1B, URB1, LRP3, AFG3L2, TAFA5, SHD, GPRASP1, ZNF835, CEP76, KLHL26, G6PD, TMEM59L, MYPOP, GP6, ZNF587B, RTL5, MAGEH1, HS6ST2, ZNF41, TSC22D3, CNFN, GSK3A, WDR88, SPATC1L, ASPHD2, AFF2, SREBF2, ZNF544, TANGO2, PSMC4, KREMEN1, SPPL2C, SYN3, TLE5, RNF215, ZNF181, ZNF562, PABIR2, YWHAH, AIRE, EEF1A2, FAM110A, ZNF582, KCNS1, CCL3, GID8, FXYD7, SMARCA1, TMEM74B, PNPLA5, NUDT11, TINCR, SSBP4
Column: elife-70779-fig8-data2.xlsx-Raw_enrichment_results-Unnamed_2324
Caption: of the adjusted p-value of each term. See also Figure 8—source data 1 and **Figure 8—source data 2**  Enrichment results of the genes in the consensus module (colored ‘turquoise’)

Genes (61): KLHL26, GSPT2, HPS4, PIN1, SEH1L, RDH13, CFAP410, STK26, ZBTB7A, ZSCAN1, OCRL, MAPT, SYNJ1, GPI, TNFRSF13C, RFPL2, SAFB, RSPO4, GGNBP2, RTL8B, CIC, ZNF628, GPC3, ATP6AP1, RTN4R, PHLDB3, MPPE1, USP51, IKBKG, IDS, RAB9B, SEC14L4, PEG3, ELL, DMKN, ALG12, CITED1, PIGT, TRIB3, GNA11, GPRASP2, SYN1, RASL10A, ZNF711, STMN3, NOVA2, MAP1LC3A, ZNF546, ACSL4, SULF2, FSD1, ZNF667, PNPLA3, LARGE1, LRP3, FXYD7, PCNT, SNPH, CRTC1, ERVK3-1, CHRNA4
Column: elife-70779-fig8-data2.xlsx-Raw_enrichment_results-Unnamed_2325
Caption: of the adjusted p-value of each term. See also Figure 8—source data 1 and **Figure 8—source data 2**  Enrichment results of the genes in the consensus module (colored ‘turquoise’)

Genes (61): TMEM74B, HSD11B1L, SCRT2, CRTC1, TRPM2, DHRS11, PAK3, ZSCAN18, HPRT1, UBQLN2, SAMM50, PPP5C, PABPC1L2B, HOMER3, RNMT, PAFAH1B3, ZSCAN22, SMIM45, GPI, RADX, GDI1, ZNF575, AP1B1, PDCD2L, ANKRD24, FKBP1A, EPS8L1, MN1, ZNF74, CHM, AFG3L2, MAGED1, SYN3, IL17RA, LRRC37A, ZNF304, ZFP28, CCDC106, EEF1A2, RTL8C, HS6ST2, TOM1, MPND, SEC14L6, GPRASP3, UPK1A, CELF5, SHFL, ZNF780B, MOV10L1, IFNAR1, TMEM185A, DMKN, DNAJC5, GGT7, DKC1, UTP14A, REX1BD, KCNB1, ELK1, WFDC2
Column: elife-70779-fig8-data2.xlsx-Raw_enrichment_results-Unnamed_2326
Caption: of the adjusted p-value of each term. See also Figure 8—source data 1 and **Figure 8—source data 2**  Enrichment results of the genes in the consensus module (colored ‘turquoise’)

Genes (61): PITPNB, GSS, ANGPTL6, CEP76, XRCC1, STMN3, SUMO3, SLC9A6, SIRPB1, UPK1A, PABPC1L2A, ZNF181, PANX2, ZNF512B, C20orf202, GPC3, LONP1, RAB39B, EPN1, ZNF584, LRRC37A2, PRR19, SLC35E4, SEPTIN3, SHD, LARGE1, SCARF2, PARVB, PTGIS, RASD2, ZNF519, CD99L2, SYT5, TMEM59L, FZR1, HOMER3, BEX1, ZNF329, UBXN6, MRM1, ZNF470, TMEM121B, PNMA8C, MAP3K10, RNF128, SLC25A14, ZNF630, SUGP2, SMIM10L2B, UBL4A, PROSER3, TRPC5, SPIN3, NAP1L3, MAGED4B, FAM110A, ZNF749, NEFH, DNAJC28, ACOT8, PDCD2L
Column: elife-70779-fig8-data2.xlsx-Raw_enrichment_results-Unnamed_2327
Caption: of the adjusted p-value of each term. See also Figure 8—source data 1 and **Figure 8—source data 2**  Enrichment results of the genes in the consensus module (colored ‘turquoise’)

Genes (62): KLHL26, SAMD10, ARMC6, SUGP2, SEMA6B, ZSCAN5A, SEH1L, NPHS1, FSD1, B4GALT5, OSBP2, XBP1, SPIN2B, ACACA, DENND6B, VN1R1, TCF20, TMLHE, ICAM5, PROSER3, RTL6, RBFOX2, ZNF835, MFSD12, FAM156A, FTSJ1, DIAPH2, MLLT1, RSPO4, TCEAL1, HPRT1, SNPH, GART, GABRQ, ZNF181, SLX9, SMIM10L2A, MEGF8, KLHL22, TTC9B, PNMA8B, TBC1D8B, CHIC1, MMP24OS, ARL17A, IRGQ, TUBA8, NAP1L2, FGF13, DNAJC5, PPP6R1, ARHGAP36, HTR2C, ZNF30, THOC5, ZSWIM3, ZNF132, ESCO1, TOM1, ZNF544, G6PD, SIRPA
Column: elife-70779-fig8-data2.xlsx-Raw_enrichment_results-Unnamed_2328
Caption: of the adjusted p-value of each term. See also Figure 8—source data 1 and **Figure 8—source data 2**  Enrichment results of the genes in the consensus module (colored ‘turquoise’)

Genes (61): SPRY3, INPP5J, SLC35D4, STK26, CALM3, KREMEN1, KIRREL2, MCF2, FAAH2, CSTF2, FRMPD3, FKBP1A, NSDHL, PORCN, SPATA2, TADA2A, PDYN, RAB9B, CHIC1, PSPN, SBF1, SLC25A42, FXYD7, SLC5A3, MPND, RRP7A, ARMC6, ZNF512B, NUP50, ERVK3-1, TCEA2, ZNF30, SLC16A2, NSF, CRTC1, CCNP, ADARB1, RNMT, CTSA, KCNN4, PABIR2, IKBKG, RASD2, PIP5K1C, TIPE1, MMP24, TSPYL2, SLC9A6, ZNF582, PI4KA, KLHL13, BRSK1, TMEM191B, CNFN, FOXRED2, ZNF324B, NIPSNAP1, PEG3, TMEM74B, ZNF772, ZGLP1
Column: elife-70779-fig8-data2.xlsx-Raw_enrichment_results-Unnamed_2329
Caption: of the adjusted p-value of each term. See also Figure 8—source data 1 and **Figure 8—source data 2**  Enrichment results of the genes in the consensus module (colored ‘turquoise’)

Genes (60): TMEM35A, UBXN6, DUSP14, ZCCHC18, RTL8B, OPRL1, CACNG2, DACT3, PLD3, ARHGEF9, SAMD10, HS6ST2, LDOC1, PTPRS, SLC16A2, ZNF549, MPP1, SPAG4, PCBP3, ZNF667, STK35, SIRAL2, TJP3, IQSEC2, HOMER3, IL11, NEXMIF, SIRPA, SLC25A42, DOP1B, ZSCAN22, MAPK8IP2, PHLDB3, SNPH, ZFY, SNAP29, FHL1, ZNF519, ZNF335, SLC25A41, BCAS4, PRPS1, DMKN, EBP, DGCR6, WNT3, LYPD5, RMC1, PNMA3, NF2, ZNF304, FDX2, LRFN3, BORCS8, FOXRED2, ZCCHC12, PACSIN2, ZNF324, RASL10A, DRG1
Column: elife-70779-fig8-data2.xlsx-Raw_enrichment_results-Unnamed_2330
Caption: of the adjusted p-value of each term. See also Figure 8—source data 1 and **Figure 8—source data 2**  Enrichment results of the genes in the consensus module (colored ‘turquoise’)

Genes (59): PDE4A, ESCO1, RBM12, TTLL1, GTSE1, ANKRD29, SLC12A5, NCAN, PWWP3B, PDYN, WNK3, SUGP2, DGCR2, TCEA2, CACNG2, UBE2S, STRN4, LOC102724594, COL6A1, RPRML, ZDHHC15, HIPK4, SYNE4, BORCS8, TMC2, UPK1A, CHAF1B, ZNF416, MAGEC3, TBC1D25, AP1B1, ZNF749, GPC3, BRCC3, ZNF235, PVALB, TINCR, MATK, TSC22D3, ZBTB45, SLC25A23, P2RX6, FKBP1A, PGRMC1, FGF13, RLIM, ZFP28, RTL8C, PNMA6A, SHANK3, ADNP, SEMA6B, ZNF575, EIF4ENIF1, TIMM8A, CABP7, ZNF584, AMER1, TBC1D3L
Column: elife-70779-fig8-data2.xlsx-Raw_enrichment_results-Unnamed_2331
Caption: of the adjusted p-value of each term. See also Figure 8—source data 1 and **Figure 8—source data 2**  Enrichment results of the genes in the consensus module (colored ‘turquoise’)

Genes (60): ARMC6, ACSL4, PNMA6F, DDX3Y, SLC35D4, ZNF470, SAFB, SIM2, RADX, PROSER3, NEXMIF, TBC1D22A, HAPLN4, STEEP1, KCTD17, HPRT1, KPNB1, TTC39C, EPB41L1, ALKBH6, SIRPA, VN1R1, OPRL1, GPR179, RBM11, PVALB, ACR, CLTCL1, CRB3, ZCCHC3, WDR13, SPTBN4, FKRP, MAGEE1, CDH22, CDKN2D, PISD, LDOC1, FGD1, MOCS3, TMLHE, NEFH, ZC4H2, FTCD, NCAN, MCAT, ZNF132, GLA, SMIM10L2B, CCDC157, TIPE1, XRCC1, ZNF285, SLC7A4, SLITRK4, ZNF628, NOP56, ZFR2, ZIK1, STK35
Column: elife-70779-fig8-data2.xlsx-Raw_enrichment_results-Unnamed_2332
Caption: of the adjusted p-value of each term. See also Figure 8—source data 1 and **Figure 8—source data 2**  Enrichment results of the genes in the consensus module (colored ‘turquoise’)

Genes (61): SMIM10L2A, ZNF530, MAGEC3, DLGAP4, NRIP1, PRR14L, HAPLN4, SLC25A42, TBC1D8B, MAGEE1, TMEM191C, THOC5, NKRF, HLCS, PCSK1N, ZNF229, UTY, RBM11, SULF2, TINCR, IDS, ATRX, SEPTIN5, KIRREL2, MAGED2, TM6SF2, CARM1, LTBP4, TBKBP1, KCTD17, TTLL12, RTL9, SPRY3, CABYR, PTPRA, CLIP3, SPATC1L, RMC1, PABIR2, CCDC106, ZNF772, PLCXD1, NRSN2, HSD11B1L, AR, TAFA5, SMIM17, IRGQ, KCNG1, STK35, ARMCX1, RNF215, TMC2, ARHGAP35, ZFP92, TUBB4A, TMPRSS6, ZNF324B, RNF128, ATCAY, SOCS7
Column: elife-70779-fig8-data2.xlsx-Raw_enrichment_results-Unnamed_2333
Caption: of the adjusted p-value of each term. See also Figure 8—source data 1 and **Figure 8—source data 2**  Enrichment results of the genes in the consensus module (colored ‘turquoise’)

Genes (58): KCNN4, TNFSF9, ZNF835, ZNF529, ANKRD29, ZNF134, NIPSNAP1, DEPDC5, GNRH2, SAFB, TRIB3, SLITRK4, SSTR3, TM6SF2, NUMBL, DYRK1A, ZNF324, KCNB1, SLC35A2, ZFY, ZNF180, UBE2L3, EPN1, PRPS1, YJEFN3, LONP1, HSFX1, RTL8B, PAK3, NOP56, NDRG3, MRPL10, TMSB4Y, SLC9A6, ATP2B3, ZNF549, USP25, PCNT, ATP9A, SEC14L4, EPOP, SEPTIN6, TMPRSS6, ARMCX3, NMRK2, ALG12, MPPED1, PGK1, TRO, NRIP1, YIPF2, ZNF521, ASMTL, BORCS8, PJA1, GNB1L, NPAS1, LRFN3
Column: elife-70779-fig8-data2.xlsx-Raw_enrichment_results-Unnamed_2334
Caption: of the adjusted p-value of each term. See also Figure 8—source data 1 and **Figure 8—source data 2**  Enrichment results of the genes in the consensus module (colored ‘turquoise’)

Genes (55): MOV10L1, DSN1, ZFP64, FGF13, AFF2, CILP2, IGSF5, MCOLN1, ZNF416, CHODL, MAGEH1, TSC22D3, CD99L2, UPF3B, TTC39C, MLLT1, PEG3, ARMCX2, AVP, PVR, KLHL13, RTL10, ZNF551, PTGIS, TAF4B, SULT4A1, TIMM29, BBC3, EGLN2, PIP4K2B, RTL8C, RFPL2, SYNE4, PIM2, CSNK2A1, HSD11B1L, ZSCAN5B, ELFN2, PNCK, IL17RA, ZNF382, YJEFN3, NF2, NCAN, SLC35E4, SP6, ASMT, SSTR3, RPS6KA6, EEF2, YPEL1, NALF2, LYPD5, PTPRA, ZBTB45
Column: elife-70779-fig8-data2.xlsx-Raw_enrichment_results-Unnamed_2335
Caption: of the adjusted p-value of each term. See also Figure 8—source data 1 and **Figure 8—source data 2**  Enrichment results of the genes in the consensus module (colored ‘turquoise’)

Genes (57): CABYR, HAPLN4, MEIS3, PSPN, ZIK1, SRC, TOMM40, ARVCF, MAGEC3, KCTD1, CYP24A1, MAPK1, ZCCHC3, TMEM121B, SRXN1, DLG3, DENND6B, IDS, ZNF567, CAMSAP3, SMARCA4, PNPO, ELFN2, LASP1, SMIM10L2B, ALKBH6, ZNF829, ZNF45, STS, ZNF304, BEX5, PNPLA5, CILP2, ACSL4, WDR44, ZNF582, AVP, UBOX5, PCP4, OTUD5, PBX4, HDX, LONP1, NCAM2, PDZD4, USP51, CLIP3, ZBTB7A, B4GALT5, PDXP, CYP2A6, CABP7, SYN3, GABRQ, OSBP2, RNF113A, ZNF154
Column: elife-70779-fig8-data2.xlsx-Raw_enrichment_results-Unnamed_2336
Caption: of the adjusted p-value of each term. See also Figure 8—source data 1 and **Figure 8—source data 2**  Enrichment results of the genes in the consensus module (colored ‘turquoise’)

Genes (59): ZNF567, FASTKD5, CREB3L3, TMSB15A, CLIP3, TANGO2, NRSN2, BLCAP, SPC24, APOOL, L1CAM, PDXP, DOK5, ZMYM3, SLC25A41, SMIM10L2A, AFF2, SPATA2, ZNF587B, PRR15L, KCND1, HSFX1, LARGE1, ZNF521, PGRMC1, UBQLN2, ZNF667, PEX26, MLLT1, SLC8A2, PAK3, CLEC4G, TM6SF2, ZNF530, ZNF14, PPM1F, DRG1, NSDHL, PBX4, SCRT2, RHOXF1, GCAT, ZNF711, CLPTM1, ZNF829, PRDM15, SBF1, LASP1NB, APP, CDH2, ZNF222, RNF215, PNPLA3, TRPC5, UBOX5, CYP2A7, ZNF875, ZNF749, SHROOM2
Column: elife-70779-fig8-data2.xlsx-Raw_enrichment_results-Unnamed_2337
Caption: of the adjusted p-value of each term. See also Figure 8—source data 1 and **Figure 8—source data 2**  Enrichment results of the genes in the consensus module (colored ‘turquoise’)

Genes (59): CHM, ZNF829, TRIB3, GCAT, ZNF570, NFE2L1, ZNF814, HTR2C, CCDC188, PLXDC1, NNAT, PSPN, PRR36, FAM110A, RASD2, DNASE1L1, YJEFN3, ZNF223, PNMA3, LZTS3, CBLN4, KPTN, B9D2, CLCN4, GALR3, EIF4ENIF1, NONO, DCX, GRIPAP1, TUBA8, SLC25A23, TFF3, B4GALT6, MAPK8IP2, BCAS4, ZNF585A, SEC14L4, NAP1L3, ZNF134, RAB3D, ANKRD24, ZNF280B, FASTKD5, SLC9A6, ZNF529, ZNF93, ZNF470, TAF4B, CD99L2, ADAMTS5, TMEM185A, GPRASP1, ZNF14, GEMIN7, NKRF, SHISAL1, ZNF772, SPIN3, TMEM255A
Column: elife-70779-fig8-data2.xlsx-Raw_enrichment_results-Unnamed_2338
Caption: of the adjusted p-value of each term. See also Figure 8—source data 1 and **Figure 8—source data 2**  Enrichment results of the genes in the consensus module (colored ‘turquoise’)

Genes (60): KCTD1, ZNF682, SPIN2B, ADNP, CRB3, GPRASP2, FAM133A, RBFOX2, HSFX1, HEMK2, ZNF875, RTL6, ATP1A3, PNMA6A, ZNF549, NAP1L3, NHSL2, LZTS3, UBE2Z, CSNK2A1, ZNF382, TRPC5, ZNF585A, RTN4R, GALR3, CACNB1, C1GALT1C1, ATP6AP1, SLC25A41, NAPA, ACR, GAREM1, SMIM17, SEPTIN6, PLPPR2, TFE3, PPP1R37, RAE1, SEC14L6, RSPO4, PRR14L, KLHL13, RSPH14, CILP2, ANKRD54, VSTM2L, ZNF93, SHD, ZNF551, TMEM191B, ZNF235, PRRG3, DDRGK1, SIPA1L3, HCCS, TGFBR3L, FGF13, ZSCAN1, SLC37A1, RWDD2B
Column: elife-70779-fig8-data2.xlsx-Raw_enrichment_results-Unnamed_2339
Caption: of the adjusted p-value of each term. See also Figure 8—source data 1 and **Figure 8—source data 2**  Enrichment results of the genes in the consensus module (colored ‘turquoise’)

Genes (60): SLC35E4, ELAVL3, DIAPH2, STAC2, HTR2C, FOXRED2, PHOSPHO1, ASXL3, ZNF875, DNAAF9, PMEPA1, ZXDB, DPF1, SLC16A8, DGCR6, GRIA3, ZNF233, GABRQ, ZSWIM9, ZNF154, RTL5, DEPDC5, SRXN1, GRIK1, GRIK5, LDOC1, GDI1, ZSCAN18, WDR44, RWDD2B, SLC25A23, FSD1, GPRASP3, MOCS3, DDRGK1, ZNF416, ZNF74, PBX4, SNAPC2, GNAZ, RNF113A, PLCXD1, TUBB4A, ZNF567, PCDH19, ZNF682, CCDC120, CD99L2, ANKRD54, TMEM74B, ZNF626, CDH2, MSL3, ZNF569, TTI1, ZNF835, NKPD1, NUP50, PNMA6F, WDR4
Column: elife-70779-fig8-data2.xlsx-Raw_enrichment_results-Unnamed_2340
Caption: of the adjusted p-value of each term. See also Figure 8—source data 1 and **Figure 8—source data 2**  Enrichment results of the genes in the consensus module (colored ‘turquoise’)

Genes (60): ZNF574, CACNG2, ZNF671, TNFSF9, WDR45, NXPH3, BEX1, DGCR2, TRMT2B, ZIK1, DNAAF9, TMEM143, SCARF2, KCNG1, SPINT2, ZCCHC12, ZFP92, RHOXF1, FRMPD4, ZNF829, B4GALT6, MPND, YWHAH, UBL4A, PEG3, ZNF285, ARHGEF9, ZNF569, ZNF626, SNPH, GABRQ, PKNOX1, AFF2, SLC32A1, XIAP, EIF3L, SIRAL2, FBXL20, CCT8, ZNF653, PNMA3, KLHL13, RAB22A, ASMTL, BAIAP2L2, ZNF14, ZNF66, CTXN1, ZNF329, TIAM1, BCR, SCRT2, CRB3, CSTF2, BLOC1S3, ZNF570, OSBP2, ATRN, NOL4, CITED1
Column: elife-70779-fig8-data2.xlsx-Raw_enrichment_results-Unnamed_2341
Caption: of the adjusted p-value of each term. See also Figure 8—source data 1 and **Figure 8—source data 2**  Enrichment results of the genes in the consensus module (colored ‘turquoise’)

Genes (61): ADISSP, GTSE1, PVALB, FKBP1A, TMEM185A, EXOC3L2, ZNF544, WDR44, SYNGR4, ASMT, RAB40A, ZNF304, AMER1, RFPL2, ACTR5, PABPC1L2B, CATSPERG, KLHL22, ELAVL1, HUNK, VPREB3, VAPB, ZNF570, SPOP, ZNF430, ECSIT, MAGIX, FAM110A, U2AF1, PGRMC1, UBXN6, TMEM184B, PNMA6A, ZNF875, GAREM1, ATRN, DEDD2, PRPS2, INPP5J, NEUROD2, MAPRE2, ZNF93, GRIK1, TIMM8A, INO80C, TUBB4A, ATP9A, ZNF530, G6PD, GNB1L, ZNF540, SLC16A8, ZNF587B, TMEM35A, ZNF229, DCAF12L2, C1GALT1C1, ZNF66, NSDHL, MCOLN1, ATP2B3
Column: elife-70779-fig8-data2.xlsx-Raw_enrichment_results-Unnamed_2342
Caption: of the adjusted p-value of each term. See also Figure 8—source data 1 and **Figure 8—source data 2**  Enrichment results of the genes in the consensus module (colored ‘turquoise’)

Genes (60): SYP, ADISSP, ZNF430, ZNF749, CERK, NKRF, ASB12, CAMSAP3, ZFP64, ZCCHC12, PPP1R16B, SLC39A6, ZNF134, FAM117A, INO80C, ZNF180, PABPC1L2A, DRG1, HSFX1, RRP1B, SLC2A11, TCEAL1, GGN, ZNF714, DRP2, ZNF526, XIAP, RTL10, PDZD4, GNAS, ASXL3, GLA, ZNF540, GRIN2D, GLRA2, PNMA3, MARK4, RSPO4, ADAMTS10, ATP2B3, BAIAP2L2, PGAP3, SIRPA, ZNF441, ERVK3-1, TIAM1, KCTD17, ARSL, CDC25B, ZNF626, ZNF814, ZNF569, TNFSF9, KCNJ4, PI4KA, SMARCA1, SYN3, SEMA6B, MIS18A, IKBKG
Column: elife-70779-fig8-data2.xlsx-Raw_enrichment_results-Unnamed_2343
Caption: of the adjusted p-value of each term. See also Figure 8—source data 1 and **Figure 8—source data 2**  Enrichment results of the genes in the consensus module (colored ‘turquoise’)

Genes (60): TBC1D22A, OCRL, SEPTIN6, PSMD3, SPRED3, ZSCAN22, ZNF493, TMEM74B, TANGO2, MCOLN1, TIPE1, LARGE1, SACK1D, TENM1, ZNF714, TIMM8A, TMEM184B, PNMA6A, ZSCAN1, EDN3, KAT7, ERCC2, PVR, DNASE1L1, STK35, PDXK, PNCK, CD99L2, PPP1R3F, SLC16A2, EIF4ENIF1, JOSD1, CLEC4G, DKC1, KCNJ14, URB1, MOCOS, CABIN1, TMPRSS6, SERPIND1, ARSF, ZNF551, PGRMC1, ZNF549, CYP24A1, SLC39A6, ZNF317, ARMCX1, GSK3A, ZNF570, ZNF430, RAB9B, ZC4H2, AP1S2, CDC25B, SIPA1L3, NOL4, ZNF69, AP5S1, HUNK
Column: elife-70779-fig8-data2.xlsx-Raw_enrichment_results-Unnamed_2344
Caption: of the adjusted p-value of each term. See also Figure 8—source data 1 and **Figure 8—source data 2**  Enrichment results of the genes in the consensus module (colored ‘turquoise’)

Genes (61): TMC2, RYR1, TOMM40, GATD3, SNAP29, OR7D2, C20orf202, DCAF12L2, PISD, KCNJ4, MPP1, LSM14B, PRR36, ATP6AP1, STS, MOCOS, MSL1, ZNF563, ZNF416, ZCCHC18, CAMSAP3, SYAP1, STEEP1, ZNF208, MIS18A, USP27X, CIC, GABRQ, CCDC188, ZNF714, PNMA6F, ADORA2A, MAPRE2, PDZD4, PANK2, TAFA5, UPF3B, POLR1G, SSTR3, ZSCAN18, SIPA1L3, AP5S1, DPF1, PTPRS, ITGA3, ZNF584, SYNJ1, RLIM, ARMCX3, ZNF540, DOK5, GLA, CYTH2, TOP1, AR, DNAL4, UTP14A, FHOD3, TOM1, ZNF493, ZNF154
Column: elife-70779-fig8-data2.xlsx-Raw_enrichment_results-Unnamed_2345
Caption: of the adjusted p-value of each term. See also Figure 8—source data 1 and **Figure 8—source data 2**  Enrichment results of the genes in the consensus module (colored ‘turquoise’)

Genes (60): UPB1, ZNF91, SS18L1, SPINT2, URB1, INO80C, NSDHL, RNF24, RADX, NOP56, ZNF671, NKRF, P2RX6, CAPN12, CELF4, ELFN2, PANK2, XPNPEP2, PRR14L, TGFBR3L, CBX6, ARMCX3, ZNF559-ZNF177, JOSD1, CLCN5, ZNF208, NEXMIF, ZNF329, BRCC3, PAFAH1B3, LMTK3, RAPGEFL1, TINCR, ZNF675, SNPH, IFNAR1, PTPRT, CLEC4G, ATP2B3, L1CAM, SIPA1L3, SHROOM2, RASD2, RNF113A, ALG12, ZNF530, FOSB, RTN4R, RBBP7, ZNF132, PDK2, CLPTM1, PJA1, SLC25A14, AIRE, DPF1, GDI1, FHOD3, CBLN4, DHPS
Column: elife-70779-fig8-data2.xlsx-Raw_enrichment_results-Unnamed_2346
Caption: of the adjusted p-value of each term. See also Figure 8—source data 1 and **Figure 8—source data 2**  Enrichment results of the genes in the consensus module (colored ‘turquoise’)

Paper: PMC9005191 (part 148 of 167)
